Gene lists read by software from the paper's tables and supplementary files (Rummagene). Names were converted to human gene symbols, whatever the organism studied; row order is not kept.

Genes (2349): SCN5A, KDELR3, MPP2, TAF3, MYH10, DACT1, SLC27A2, RAB6B, DAAM2, TCF4, GALNT15, PTGFRN, HOXB5, SOCS6, PRSS12, CCDC6, ATP6V1B1, CCL19, ABCC6, JDP2, MAGED1, COL4A6, UNC119, UBE2E3, ULK2, DENND2A, KLK8, ESR1, PLD4, NGFR, MTF1, PLXNA3, PLOD2, EXT1, PML, CERK, SEMA5B, MMP16, PP2D1, PLA2G4A, MOBP, FOXQ1, ADM5, GLB1L2, EFHB, ARHGEF5, GCLC, SYN2, CCDC171, DYDC2, CCND2, ATP12A, IGSF6, DRAM1, TREX1, ZBTB3, ANXA10, CDS1, GRM4, TGFB2, APLP1, LAMP3, DNAJC19, NHSL2, CD68, CTNS, AFF2, PPL, ADRA2B, MGST3, SOX7, HS3ST1, SP110, LEAP2, FBLN1, TRIM25, MAL2, DHCR24, PRRX2, IZUMO1, CCDC80, ADRA2A, ENTHD1, WNT16, F3, SPATS2L, TIFA, PLEKHG2, LRRC73, TSPAN3, FEZ1, GPRIN3, DKK1, MYADM, PRSS16, ZNF300, TMEM158, COL7A1, ATG10, CCDC136, APCDD1, NAV1, P2RX1, LOXL4, FCHO1, NBEA, APOBEC1, HSPA12A, SUSD1, PIF1, GLI4, GPR31, AGR2, ZC3HAV1, ABCA3, COL6A1, PHF11, SLC9A2, NDRG4, MVD, NUAK2, AR, LUM, LRATD2, CACNG1, AMACR, FOXE3, ARHGEF38, TMEM52, XAF1, SPIN4, HK3, PAK3, EREG, UBALD2, RGS20, RUFY4, RGS5, RBM20, TNFSF15, ACMSD, SCARA3, ENPP1, CD300E, SLC25A30, RSAD2, MYH7B, RNF144A, ACADL, LPAR4, PGF, ABCB10, AGRN, SESN3, SEMA6A, LAMB1, BCAT1, FLNB, OSGIN1, MAP2, PORCN, CREB3L4, ZNF428, TTLL1, ASTN2, EBI3, PSMB8, CFAP221, KIF21B, DMXL2, NCAM1, PSEN1, CAPG, FGF11, MANBA, STK4, GNG8, CD79B, CCNF, NDE1, TCHH, PRR5L, SLC2A13, NLN, ACOT8, APRT, SERPINA11, CSKMT, WNT2, PARN, BATF2, ARHGEF6, IGF2R, COL8A2, ABHD2, CAPN6, SPEM1, MYCL, STON1, CDC40, HMOX2, LRRC55, ELF4, NDRG3, STRA6, ENHO, LRRC30, FLT3, ATP10A, SLC25A28, ADAMTS12, ARHGEF16, INTS9, TOP2A, DTX3L, DKKL1, S100A11, KRT80, ALPK2, CREG2, PFKM, PIP5K1B, SGPP2, CAND2, BST2, SBSN, DMD, ADAMTS14, ABCG2, CPE, DENND2D, APOBR, GPC3, PDP2, B3GNT9, NEU3, SFXN1, CRIM1, CERS4, SLC12A3, STK17A, IKBIP, RPP25, TMEM184A, GAREM1, NRXN1, PROCR, TNFRSF13C, PRR15, TCEA3, DGKD, WWC1, HECW1, GANC, SC5D, CX3CR1, PLPPR5, ECI2, MAFB, PTPDC1, ADCY8, PTX3, SPARC, CHDH, PLCD4, LYSMD2, FUNDC1, IL33, SPRY2, TIMD4, KERA, PLSCR4, B3GALT1, SLC37A2, KHNYN, XRN2, NLGN3, HOXA10, KIF26B, ARHGEF28, MAST2, FAM111B, BCAS4, HMGCR, RNF213, PLXNC1, GALNT6, RANBP17, PGM5, FOXO1, SYT2, COL23A1, FUOM, LRRN3, PRKRA, ADGRB2, TMEM151B, CBS, EID2, SPIRE1, PSD2, RNF128, MAP1A, BEND6, MLEC, TMEM268, ARHGAP17, ACP5, PSMA2, DNMT3B, BHLHE41, CDC20, SGCZ, CNTNAP5, CA10, EHD4, CDHR4, CCNE2, SDC2, QPRT, DNAH10, SLC36A2, UGGT2, FNDC4, VWA7, ATL3, CHN2, PTK7, CNTFR, EPAS1, TM4SF1, MORC3, IL6R, GREB1, IGF2BP2, TGFB1, AGTRAP, AMHR2, CD207, HELLS, RTN1, SNAP91, NAMPT, SLC13A4, HAND1, FZD5, SH2D3A, TOR3A, TEAD2, TTLL6, KLHL14, FLRT1, OVOL2, FBN3, SHANK1, CXADR, GMPR, LRRC4B, CAB39L, POLD3, CHST11, SGTB, TUBB, ANXA2, FOXS1, CLDN7, ZBTB16, HSPA6, HNF1B, KCTD1, TRANK1, FBXO41, PIK3R2, GAS7, PPFIBP2, PRRX1, PLD3, CD276, TMEM213, FGFR1, TDO2, AHCYL2, RSBN1, MLF1, SERPINI1, RHOBTB2, TNFSF10, NT5DC2, COQ7, HRH1, PRRG4, PRIMPOL, SQOR, CDON, SLC40A1, AQP11, ISLR, TRAFD1, SLC25A15, IRF7, ARID5B, BNIP3, CHODL, CTBS, GCNT1, MMP12, SLITRK2, SPTBN5, USP54, SPEG, FABP3, XPR1, ISLR2, PIANP, TSPAN11, ADAMTS4, SYNGAP1, ABHD17C, GLT8D2, DISP1, CCN4, FBXL22, GPC6, IFI6, SLCO2A1, PYGO1, RAB9B, OSBPL6, WNK4, ALOX5, SPP1, PLAAT1, NAALADL2, NOSTRIN, SLC15A3, DUSP1, ANGPT1, MARVELD2, RBP1, MFAP3L, ISYNA1, SHC2, IL2RA, SHISA5, PRPS2, TACR3, SLC22A23, SLC16A4, RAPGEFL1, NFE2L3, TJP3, NIM1K, NTS, WDR17, SUFU, SLAMF7, CMTM7, BACE1, RAB24, SLC28A1, SAMD8, CFAP46, NACAD, TGM2, GPRIN1, ABCC5, FSTL1, GPR87, GLT1D1, GLI1, RGL3, TNFSF13B, ADORA2B, PMEPA1, ASPM, PTGER4, SYPL1, NOL4L, MYH14, RIMS1, UCK2, FAM133A, KCNA6, EFNB3, SPAG17, DDAH1, KIF5A, ATXN3, PGAP4, BFAR, IGSF21, HECTD2, ZNF467, SLC25A27, BPI, NEK2, ENPP4, EPDR1, SSUH2, RASSF8, FAM110B, PLIN2, VANGL1, GRN, KCNE3, PTH1R, PABPC1L, CNP, KRTCAP3, CYSTM1, STRIP2, IL1R2, PARP14, BACE2, ABCD2, DAPK1, HTR2B, CD109, CR2, CLDN3, RGS1, NSMF, ANGPTL4, TRIM26, FGF9, TYRO3, RAB20, COL12A1, LMTK3, ARID5A, SLC66A1, CMKLR1, PJA1, GPR150, RHBG, WFDC1, CNTNAP2, CALHM2, CMTR2, BCL2L14, PLA2R1, TGFA, SDC1, DRC2, RIMKLA, EPHB3, STAP1, CDH6, EFHD1, MKI67, RNF19B, SACS, SACK1G, TAC3, PLTP, VAT1L, CDHR5, SETMAR, C1QTNF1, MKRN2OS, TMEM107, LAMA4, RGS2, SKA2, TCEAL9, CBLC, CLN3, SDS, MYO1D, INHBB, SEMA3G, PNPLA1, RASSF9, MUC4, LIN7A, MINAR2, ST3GAL2, LMTK2, NANOS1, TAFA3, MBTD1, ALOX12, GNG4, OGN, SBDS, TGFBI, NFAM1, MOXD1, STOX2, PLEKHG6, EZR, TSTD1, PARD6B, PPIF, CCL21, ADGRV1, KIF12, DRC1, B4GALT1, MSLN, ASTN1, SNAP25, STMN2, ATP1B2, CST6, GADD45G, INSIG1, OC90, SGCB, TRPM3, SLITRK4, MLLT11, AK5, LRFN1, FTL, TCAIM, DCDC2, LYN, IL1RN, CCR7, RASEF, SYNRG, BMP1, SALL2, CRIP3, KCTD19, STARD5, CFLAR, PROS1, ITPRID2, BTBD16, EBP, STUM, TOX2, NCS1, IGFBP7, LAMP5, CCDC28B, DCHS1, MAGEL2, SAXO2, MEI4, ANGPTL2, FSCN1, LGALS3BP, SBK1, WSCD2, DDX52, TM6SF2, NGEF, CIITA, ABI2, SPACA6, STAT1, SLC30A2, TULP1, SLC4A10, TRPV3, CERS6, UST, GPRASP3, MED30, ZNFX1, LRP3, RPS6KA3, EPHB1, HERC5, TRPM2, CD9, FAM178B, CBX6, BRINP2, CLEC2L, PITPNM1, NEFM, SV2A, DNM3, CNTNAP4, BNC1, MYCBP2, JPH4, IFI35, COL15A1, EXTL2, DACT3, HCRTR1, MRC1, SUSD4, CLDN1, ZNF84, ZNRF2, TMTC2, LMTK1, ADA2, THEM4, LAG3, TLR5, CLIC5, PROX2, CAPS2, ZNF318, LRRC28, PPM1L, PPP1R16B, STYXL1, GLRX, DLGAP5, FMO2, TFRC, GLO1, PCSK5, MRC2, ATP2C2, EFNB2, FN1, SLC25A33, NABP1, CASZ1, CLDN4, MNMIP1, TYK2, MYO1E, ST3GAL3, ARHGEF17, NUSAP1, TSPAN1, CASP7, ARHGEF40, WDR49, TUB, CCDC180, PALM3, GCA, LRP10, STX1A, SAMD14, FAM110A, BTC, PER2, TRPM1, SLC25A38, MMP1, NKX6-2, GLRX5, NME9, UBE2L6, SH3KBP1, MUSTN1, KRT14, RNF175, SLC52A3, HOXD10, IFI44L, ANGPTL8, APLNR, ARL4D, PARP3, SPAG5, ATP6V0A2, FBXO40, GDNF, TRPA1, MEGF9, SRPX, LIPH, SOCS1, HOOK1, CCN6, CUX1, DDO, SULF2, COL1A2, NECTIN3, LIMCH1, ALS2CL, DTX1, CDH4, MMP2, TMEM106A, CTSO, PEG10, PADI4, LMNTD1, SANBR, RGS10, S100B, AKAP14, GDA, GRK7, ATP10D, GALNT12, PIRT, ZNF703, CEP85, COL3A1, PIM3, FAM177B, RALBP1, PKP2, NCAM2, HOXD11, CHRM2, CENPE, ODAD1, MROH5, SLC27A6, MET, NTM, SMTN, ANO5, C1R, CLEC4F, NES, FRAT2, FGR, KIAA0408, KLHL4, CFH, NIBAN2, ZSCAN2, SEC14L3, ADAMTS15, CXXC5, SPDEF, MTUS1, RARG, SFRP2, DIP2B, CERKL, TCF15, NPC1, ERBB3, HOGA1, TMTC1, KCNK5, SOWAHB, PFKFB4, TRABD2B, ANTXR1, TMEM92, ODAD2, HOXA9, SLC6A1, PARP10, SYT9, FNDC5, CTXN1, RNASEL, ZNF514, CDC45, SPTBN2, AQP9, ELANE, IL31RA, CLSTN3, TMBIM1, PDP1, CCL5, PHF21B, ICMT, CFAP70, SDC4, SUV39H2, UBA7, TTYH2, CRTAP, DHCR7, PLEKHA1, CCDC158, PLCH1, TMEM200C, TNFRSF18, PXDN, FASN, MELTF, GRIN2D, TRIM21, KLRB1, PRIMA1, MAP1B, GAS2, MYZAP, ADAMTS3, TRAM1L1, FBN2, GAA, ZFP36, PSMF1, DCSTAMP, RFC2, HOMER3, EPHX1, SLC46A3, PROM2, KLHL33, GLUL, IL7R, SLC26A6, TAP1, IRF6, GPR153, PWWP3B, ADAM22, CILK1, SIX1, TMEM98, CMTM4, CD209, GGT1, OLFM4, IL15, PARP9, EFNA3, GGCT, KAZN, SLC28A2, TMTC4, DUSP15, UNC13B, SLC17A9, PHETA2, STMN1, FYN, TRAM2, MOCS1, FAM76A, SLC22A4, MRS2, SPATA9, MEP1B, SLC60A1, CCNB1, CDSN, ATP2B2, BMP2, EPHA1, CMTM3, RCN3, CDK1, ERBB2, SELE, ABAT, SLC2A12, SLC35F4, ENTREP1, SLC29A1, ZNF608, CLIP3, GJC1, RORC, CDH26, IFIT5, SEMA3A, NPTXR, NRARP, BCHE, SCN8A, RFX6, ETV2, DRC11, DNAJB5, CTSC, EGFL6, ARK2C, IRS2, CHPF, RCN1, SNAI2, NTNG1, BMPR1B, BMP6, B3GLCT, NECTIN2, PLXND1, CSDC2, TMEM45B, BCL2A1, CPNE4, C1QTNF2, UAP1, KIF19, CADM1, IL18BP, MX1, PSD4, COL6A2, CNKSR1, ACP3, SLITRK3, MTUS2, CACNA1A, IL22RA1, SMTNL2, KY, STX11, SCN4B, CD22, IFT27, APOBEC4, ZNF750, ERAP1, SLC7A6, ELF3, HTRA1, RDH11, EMILIN3, PTPRS, SLC34A3, NFIL3, CATSPER4, IRF4, HES4, CENPF, OLFM2, DYRK3, RBBP8NL, SYK, SPEF2, TMEM106C, CCDC81, TTF2, TFAP2C, HGF, CTH, RSPO1, PNMT, OTOF, HDHD3, CHST15, SDK1, MAP3K12, MYD88, FAM174B, NLRC5, BNC2, NRXN3, FAM234B, ITGA3, CDH12, NEURL1B, NPTX2, CDKL4, DUSP2, DUSP14, TLCD5, PARPBP, RHBDL2, NCKAP5L, CD5L, SLC68A1, ADGB, PKDCC, RASD2, CD36, FRRS1L, ASL, IL15RA, FCN1, FUT1, ABCC8, NCAPG, ADGRB1, CXCL9, RAB29, GDF6, RAP1GAP, ADAMTS20, QSOX1, GCHFR, FOXP4, MAFK, PLN, PAX8, FAM81B, P2RX5, VNN1, COL24A1, EPCAM, NPDC1, INPP4A, ECE2, TIMP2, THBS4, STEAP2, LTBP1, FAM107A, STC2, SPON1, LAYN, NR1D1, SGO2, STRC, RIPK3, SERHL2, MAP4K2, CACNA1B, HCN1, TMEM116, DZIP1, TTC21A, SLC2A1, HSPB6, EFEMP2, KIF15, AASS, S100G, USP28, PGD, SCARF2, MARVELD3, FMN1, TC2N, CHEK2, TNNT1, ROR1, SLC9B2, IER5, LPGAT1, VASH1, F11R, ARMC12, CXCL11, NIBAN1, GABRB2, EMB, CASP8, CXCL10, FAM221B, RICTOR, EFNA1, POGLUT2, DACT2, DPYSL4, CRABP2, MERTK, SVEP1, TMEM132C, CASR, ATP13A4, HERC6, RNF114, FAT2, PRND, IL17RD, EZH2, CLMP, PECAM1, UNC13C, TFF3, MYRF, UTP18, KRT5, FRMD1, KCNAB2, GAB3, MAD2L2, LBP, SNCAIP, PKNOX2, TNFAIP8, FRY, MEP1A, SLC2A10, LDLRAD3, TUFT1, LDB2, GPR18, AHDC1, CELF4, ABLIM3, ROR2, SLC28A3, NKD1, UNC5C, AMDHD1, NMI, GRIK5, DENND1C, PLCXD2, FREM1, CASS4, MRPL32, TAP2, TMEM37, DYNC2H1, GRID1, DNAI4, LYPD5, SLC23A1, SMO, MBTPS1, TMEM59L, KIRREL2, TRIP10, TFEC, SGCE, CLCA2, KCTD17, ROBO3, PLOD1, ATP8B4, LOXL1, PTPRZ1, PGAM2, TTR, POP1, ISG15, CWF19L2, SSC4D, DNAH9, SLC26A1, IFIT2, PPP1CC, FLRT3, AMPH, OLFML3, PPP1R3G, KCNIP3, GRIK4, CPNE5, PTGFR, MAGEE2, MAPK15, CNTN4, METTL18, TMCC3, LARS2, MDFI, CAP2, DAGLA, SLC35B4, CHRNA3, EXOC3L4, SLC39A2, PCK1, TMEM200A, MTCL3, USP43, BLVRB, PAFAH2, SDK2, INSYN2A, EIF4EBP1, BMPER, FXYD4, MOB3B, TPBGL, COL9A3, ENO2, SPINT1, NUGGC, SLC7A1, ZNF391, ZNF423, AKAP7, SVOP, ALDH4A1, CYGB, CA3, PSD, PRSS8, SCIMP, GPR75, DIAPH2, SCARA5, LY6E, BDNF, ERVV-2, PIK3C2G, TMEM176A, DNAH1, MEX3B, KLF9, NALF1, ATAT1, SH3GL3, ZBP1, TEAD4, ATP9A, RUNDC1, SOX17, BUB1B, DEPDC1, TMEM63C, SEPTIN3, BCL2L15, AMOTL2, SFMBT2, TRPV6, FCGRT, CTSV, KLK7, IRF1, KCNS2, DSE, MT-ATP6, CXCR2, CHGA, NYNRIN, OXTR, IFIH1, SLITRK6, DGKE, CCNJL, GFRA1, LGI3, GALNT1, SGK1, SCNN1B, MS4A8, BEGAIN, FAM171B, TRAF1, LAD1, PMEL, CERCAM, TMEM100, SMPX, B4GALNT1, RUBCN, CMC2, GPNMB, CASP3, CC2D2A, NUDT7, VILL, AGAP2, GABRA4, SAMD11, OLFM1, DST, SLC45A3, LRATD1, FSD1, RBMX2, SMIM32, MAFF, PTCH2, FBXL7, FUCA2, OXSR1, STK32C, ADAM19, PAPPA, ALOX12B, ARPC1B, CIDEA, COQ10A, TNFRSF10D, LFNG, THBS1, EFHC1, SH3GL2, GPR173, PURG, ABCG1, COPZ2, FGD6, NDRG1, ARHGAP33, CGN, DNAH2, GRM8, ZNF362, LRRC17, EEF1A1, JAKMIP2, GM2A, GAL3ST4, GTF2E1, MPDZ, APLN, PLEKHA4, CFAP91, PVR, LEPR, CCND3, STRADB, PDCD1LG2, CACNG4, PDE11A, CPT1C, ADORA3, PRRG1, TJP2, HIF1A, CDC42EP2, IL16, MTARC2, PRRG3, PLEKHA7, SEMA3D, SLC5A11, DAXX, HKDC1, CCDC60, IL33R, MTA3, JADE2, CALCOCO2, KCNE4, CDC50B, TSGA10IP, SH3RF3, KIF20A, EMILIN2, BAIAP2, EOGT, TTC29, GUSB, GHR, PAQR9, TNFRSF10A, B3GALT6, TMEM119, CD274, SLC12A1, DAW1, MSI1, TIGD1, GNA15, DCPH1, RGMB, FOS, PROKR2, GABRA1, CHST14, LDHA, RHOBTB1, C2CD2, ANKRD66, FGFRL1, TPK1, JAM2, DUSP4, PCK2, INPP5J, EVA1C, CIB1, SPINK7, IGSF9, RNF34, TLL1, FDPS, RAD18, PRKAR2B, PLA1A, PROSER3, NAT16, FREM3, SAPCD2, HAO1, TMPRSS4, XIAP, PLCL1, PLEKHH2, CEBPD, FADS2, BGN, HAL, DIRAS3, NRXN2, BCAS3, TRPV2, SKP1, TMC4, PRICKLE3, FAM221A, P2RY1, CXCR6, ELAVL2, FAM163A, DBNDD1, CA6, GRK3, HOXA1, GJB2, SLC30A5, PROB1, TNK1, KCNH2, POLR3G, PLAC8, ZNF274, MX2, RPS24, PPP1R15A, TRIL, LRRTM1, ABHD8, SKA3, RNF152, SERTAD1, EEF1A2, CCKBR, SLC5A9, REXO2, MMP23B, SLC25A48, RGS22, TRIM38, SYNE2, PEBP4, CORO2B, AIF1, TMEM176B, WDR86, TBC1D2, TRPM6, PNPLA2, PTTG1IP, EPSTI1, ADAMTS7, FNDC10, FOXRED2, ITGA11, SLC16A11, MFSD6, GRB7, GLIS3, TRIB3, TSPAN33, ARMCX1, MAP4K4, PPA1, BMX, PSMB9, TRIM56, KCP, GBX2, RASSF1, AOC3, PTPRR, NAPSA, SEC23A, COL1A1, MPZL3, SAMD9, LSP1, TNFRSF25, PRTFDC1, HOMER1, ITGB6, COL5A2, ZNF185, UMAD1, CDK2AP1, AIFM1, NLGN2, PLB1, RAB3B, STAR, NHERF4, SAMD5, ROBO1, VSIG4, ST6GALNAC2, SCRG1, IL36R, ALAS1, CCL26, S1PR2, GPR161, LHFPL3, AXIN2, EPB41, SLC22A15, ADA, C5, SMURF1, B3GALNT1, ANKRD13B, TRIOBP, TPRG1, IRF9, CEBPB, IL6ST, SV2B, GPC4, PYROXD2, NEDD4L, IKBKE, ZBTB10, PPFIA1, KCNQ4, JUN, POU2AF3, FAM216B, FKBP10, ZNF618, FITM2, FAM171A1, NMT2, FLNC, NFE2L2, VCPIP1, GCM1, MAMDC2, MCL1, ADAMTS10, MCF2, PLD5, IFI44, HS3ST3A1, SCIN, TCIRG1, SEMA6C, BMP7, TIGD3, SLCO4C1, P2RY6, SP140, GATM, ASRGL1, TACSTD2, PLA2G15, FAM43B, BRSK1, NPR2, DLGAP1, ZNF385D, DNALI1, LOX, SLFN12, SLC1A4, ATRNL1, CROCC2, COL4A5, DHRS12, CUX2, DRC7, USP2, VCAN, TRAPPC10, ZCCHC2, EPHA4, COXFA4L2, PLEKHG3, HOXD9, CEP89, MSH2, CHMP5, KIAA1217, CAPS, RET, SERTAD4, EDN3, LRRC38, IFNW1, CCL28, FOLR1, TSPAN13, NKAIN1, MMD, PROC, NLRP1, SH2D4A, SLC9A5, NELL2, TTC7A, UNC93A, EFNA2, VASH2, ITGB8, CD1E, ANXA7, SLC15A1, TMEM205, TNR, ZC4H2, TRAK2, CNTN1, COL5A3, RCAN1, EMID1, GPR83, SSTR2, SNCA, TTC39B, LURAP1L, TMEM212, KCNC3, AGTR1, GINS3, ARHGEF25, B3GNT6, CFAP157, PARP12, PI16, MMP24, ANKRD24, KLF4, TREM2, FGF5, SDSL, CHST2, DTNA, FAABTP, CHRD, AGXT, LRCH2, PAMR1, LIMK2, LIX1L, PRELID1, RGS4, GPR34, CRB3, AGXT2, TPST2, ARMCX4, ZNF696, CITED2, SRRM3, ADGRA2, CNN2, SLC24A4, BCO2, ORAI3, NET1, FOXA2, VIPR2, ADCY5, HACD4, ANO4, CEP295NL, GHSR, IP6K2, TTYH3, AQP8, FAM81A, PALD1, OGFR, WARS1, RPH3AL, ACRBP, PPM1D, BSN, CIB2, IL20RA, NR1H3, SLC3A1, IVNS1ABP, IQGAP2, ADGRL3, SHD, ARHGEF19, GPX7, CD7, SLC35C1, STXBP3, TSHZ3, PTGS1, ETS2, C1QTNF3, SUSD5, FAS, PIK3R3, SIGLEC15, PIR, CRYAB, CDC25B, PRM3, MYO5B, GIPC2, IFI27, TENM3, CPT1A, MMP17, PPP2R2C, BICDL1, SLC5A6, KIAA1549L, DRAP1, CD53, C1QTNF6, L1CAM, NRL, POF1B, EPOR, SNTG1, IFNE, TAGAP, SRSF12, DHX58, PLCD1, TNFAIP2, MT-ND4, SMARCA5, CFB, MDGA1, RCOR2, ZFPM1, GXYLT2, DNASE1L3, NDC80, CAMKMT, TAF4B, GDPGP1, RAB17, NMNAT3, FABP7, MAGIX, TRIM5, BICDL2, PARD6G, VANGL2, IFIT3, OLFM3, CLEC11A, ARSI, CD8B, RIMKLB, IFT56, RAB39B, PCDHB14, EPHB6, RNF186, MRAS, WHRN, ATP6V0D2, PLPPR4, CD40, PIK3R1, SKP2, SCN2A, FKBP5, LRTM2, ERLN, KGD4, GOLM2, LGI4, PDK4, PTDSS1, RASD1, KCNQ3, MMP19, ZC3H12D, CIBAR2, RPL17, ZFHX4, SLC38A2, CLEC6A, SLC7A2, HSH2D, HOXD3, CLEC4G, PROM1, CRYL1, MASP1, ST8SIA4, DNM1, PHF24, SSTR1, COL6A5, GALNT13, PGR, NTN3, TTL, NOXA1, RGMA, SLC14A1, RBKS, LNPEP, SMARCD3, CMPK2, MPPED2, NGB, PAQR7, WNT10A, AHSG, MC4R, TNC, MST1R, EFCAB6, CXCL8, SLC35D3, CLIC1, NUMBL, KIAA2012, CFAP47, PTPRJ, SEMA4B, SLC7A10, GADD45B, IRF3, IKZF4, MVP, CCNB3, GPC1, MB21D2, ABCA2, PBX3, MPZL1, SCLY, HIGD1A, DBN1, COPRS, EBF4, PRMT8, HIGD1B, SPAG6, RTP4, NPR3, CDH18, ADAR, STAC, KLK4, ELF1, MLKL, NHSL1, WDR35, GINS2, NHS, CKAP2, NTN1, TRHDE, PPFIA3, CMTR1, DBX2, FAM222A, GZMA, ZNF804B, SEZ6L, PUM3, PIBF1, SLC29A4, ISG20, TENT5B, HFE, RHBDL3, C1QTNF4, SCPEP1, INPP5A, SEMA3F, NRSN2, GLIPR2, PATJ, CSF2RB, OTOG, TMEM26, CRHBP, MEGF10, KDF1, CXCR1, PLLP, TNIP3, DHRS3, ZNF157, FRMD4A, FJX1, AGPAT4, MEDAG, PGK1, SLC27A4, SIGLEC11, DPY19L1, IGSF1, RNFT2, PACRG, CHD5, SETD7, DEGS1, SPOCK1, SNX7, RACGAP1, TBC1D32, FOXL2, GNAT1, DYSF, SERINC2, SNAPC1, DAB2, TMEM140, CGAS, SPTBN4, COL11A1, CCDC82, FAIM2, SFRP1, PMAIP1, TOGARAM2, ATP6V1G2, CA4, FRAS1, MMP11, NPNT, TMEM125, FGF10, REV3L, RIMS2, MAP3K19, RAB25, PCDH19, TMEM132B, SLC18A2, OSM, ASPN, MSMO1, DPEP2, LRRC74B, KIF5C, KIF13B, CTPS1, IBSP, ECM2, AK7, CTDSPL, ADAMTS9, SP5, CSRNP1, UPB1, POFUT4, PIK3C2A, EIF2AK2, KCND1, COBL, CDYL2, DEUP1, SORCS2, STK17B, PIWIL4, SPRN, SOBP, CBLN3, TINAGL1, ZNF569, HIP1R, BDH1, STYK1, TDRD7, KBTBD11, HPRT1, LSR, IDO1, TTC22, COLEC12, SYSRN, MAPK8IP1, GBP2, RIGI, UBC, PREX2, ALDH1A2, GPCPD1, ABCC3, AQP7, APOC2, PAPSS2, GPT2, RTN2, CCDC149, PRRT2, ZNF711, UBASH3B, MOK, SLC26A3, SLC26A7, ITGA8, EDNRA, PTN, HSPB8, RALGPS2, FAM13A, KIAA0319L, MESP2, MFHAS1, LRRC1, LOXL3, FOLR2, MFGE8, RECK, NRIP3, ANXA6, FCER2, GRHL2, MSX2, RBBP4, PLK2, VAV1, LGALS4, IGSF10, NUPR1, SUSD6, KRT7, IGLON5, CACNA1G, PLXNA1, HEYL, DDIT4, MAT2B, COL26A1, PLPPR3, SERTM1, GABARAPL1, CERS1, PAQR5, CRIPTO, CTSZ, ACVR1B, MTCL2, S100A13, OCLN, SCN9A, PTPN22, CCDC159, NECTIN1, SMARCA1, STK33, IGF2, EHHADH, COL16A1, ABHD1, SLC35F3, IGDCC3, CFAP74, BRINP3, GDPD2, WNT6, ACSM1, CA1, UGCG, CLYBL, CSRP2, SLC22A13, ACADS, PIEZO2, IDH2, MTARC1, TENT5C, FUT4, GCNT4, CD4, SBNO2, ROGDI, MEX3A, GPR143, PLAGL1, HOPX, PPP1R9A, CHMP4C, FBLN7, TMEM237, MAP7D3, CRABP1, OLFML2B, HAVCR2, DBI, PIMREG, ANOS1, SACK1A, PSTPIP1, LGI2, SHISA7, TXNIP, NFATC4, PLEKHG7, SLC44A5, ZDHHC2, KIFC2, CDKN2AIP, IGF1, GFAP, RPRM, NEU1, PISD, HOOK2, CNIH2, CLIP4, LAIR1, TAF9, DSC3, ALDH18A1, OPRL1, USP25, KIF1B, NPHS1, NT5C3A, CEP170, NRG2, RARB, INHBA, CCDC125, RIPOR3, ADD2, SHROOM3, HRC, NDUFAF5, EFS, ANK3, DRP2, PUS1, ALDOC, DIO2, ENPEP, EDA, CROT, ROS1, SOAT1, PGBD5, RASSF2, SMOC2, FHIP1A, ST6GALNAC3, TLCD1, SLC4A4, C5AR2, OSMR, ASGR2, SKIDA1, PLAG1, LINGO1, SLC44A4, SLC16A1, DLG4, SCUBE2, RBM43, CRY1, KLF5, DNAI1, LY6H, RNF39, CDCP1, CRISPLD1, REEP1, CELF2, CDH24, LIFR, NDRG2, ANO10, GALNT17, TDRD9, IHH, RASGEF1A, IGSF5, ACER1, SELENBP1, LXN, LCORL, SORL1, GFRA2, FBXO33, FOSL2, CREM, ZNF706, TCN1, CRMP1, FAM227A, EFCC1, APOE, TIPARP, SYNJ2, PRKAR1B, HR, PLEKHG5, SLC16A2, FANCL, SOX12, FOXP2, ACSS1, CDH16, IGDCC4, SCN2B, FIBIN, FMOD, FADS6, COL28A1, TMEM40, DOCK5, GRID2IP, HEXB, C2, MEIS3, GPR45, P3H4, PNPT1, KLF6, THEM6, RFFL, NRP1, TBC1D9, FGF21, PADI6, CLUH, TLE2, DCK, CAMK2N2, MROH7, NECAB3, HNF1A, P2RY14, CDH1, FKBP14, WASF3, GPLD1, WNT7B, COL21A1, TRERF1, ZBED8, DPEP3, KHDRBS3, NRK, PODN, ASGR1, PADI1, SLFN11, CLDN2, BST1, ATAD1, TCF7, GABRB1, ZFYVE27, SERPINF1, IL11RA, KIF1A, TMEM252, RWDD2A, THBS2, STOML1, FAM131B, IL27, FAM161A, TMEM121B, PRDM8, AK9, NLRX1, CACNA2D1, VMAC, RASGRP2, FAM167A, LHFPL2, BCL6, AGTR2, ILDR2, SCG5, GRIK1, STAT2, CNTNAP1, FGD4, CHST10, TGIF2, LURAP1, IFT80, METTL9, SYT11, SLC47A1, GPATCH11, DPYSL3, SLC5A1
Column: 40104_2025_1318_MOESM2_ESM.xlsx-S4-Unnamed_11

Genes (353): SDSL, TNFSF10, NECTIN3, LNPEP, USP54, LYN, DACT2, CCDC82, ELF3, FAM107A, ZNF423, MYO5B, SLC25A30, HAND1, LURAP1, SANBR, PLEKHG7, ZNFX1, FOXE3, CD300E, LDB2, ZNF157, SLFN11, LYSMD2, IFI44, TRABD2B, GTF2E1, RARG, PLEKHA1, PPP1R9A, ZNF569, SLC37A2, RPH3AL, DUSP15, PATJ, INSIG1, ERAP1, SELE, BHLHE41, SOX12, IKBIP, TCF15, PAQR7, HEYL, FAM174B, FOXO1, MRS2, EVA1C, PML, TNFRSF13C, MYRF, CBLN3, STOX2, TMEM268, STOML1, SAXO2, IRF6, SULF2, MCL1, RNASEL, PCSK5, TTC39B, FOXS1, BATF2, FOSL2, DEPDC1, SEMA4B, MX1, IRF1, WDR49, MAFK, EPAS1, STUM, SNAI2, DBX2, TIMD4, HES4, S100A13, ZNF362, TRPM3, IKZF4, LIPH, GLI1, HERC6, EPSTI1, CCDC149, ZFP36, STAC, ESR1, FGF9, SGCE, GAS7, FAM216B, SDK1, DLG4, SUSD1, OVOL2, CPE, RIMKLB, ITGB6, PRDM8, ZNF318, IL1RN, F11R, FOXRED2, TTLL1, HOXA1, IL27, RIGI, CEP89, SESN3, PRRX2, RFFL, HOXD3, VCAN, TSHZ3, RCN3, OSBPL6, GRHL2, RASSF9, MPZL3, MET, CREG2, GAA, TUB, CEBPD, ZNF750, IFI44L, ZBTB16, SLC9B2, TGFB2, SALL2, MAFF, LGALS3BP, FAM111B, RGS22, PKNOX2, ACMSD, STAT2, MAL2, SLC25A38, ATP13A4, CYSTM1, IRF7, ABCG2, MTA3, CMPK2, TRIM25, MFAP3L, RTP4, TMEM26, PRRG4, PSD4, PRTFDC1, TNR, ELF1, RBMX2, SFXN1, PGAM2, MMP1, PIK3C2A, SCARA3, IGSF9, AMHR2, PAX8, XIAP, NAALADL2, TRERF1, PTGFR, PSMF1, GALNT12, STAT1, FAS, KBTBD11, FRAS1, ERBB3, HNF1A, PKP2, CHMP4C, ZNF711, AGTRAP, RNF19B, ANKRD13B, KLF5, SCIMP, MLKL, AR, MERTK, EIF2AK2, ZNF467, NFE2L3, GANC, ETS2, CLIC5, TULP1, TCF4, SNAP91, TMBIM1, RORC, DRP2, CCDC125, FMO2, NPC1, OLFM2, NFIL3, ARHGEF28, TTC22, VIPR2, RAPGEFL1, CSF2RB, HNF1B, TPK1, ACER1, SP5, DSC3, C2CD2, NFE2L2, PLAGL1, FGD4, PIR, TNFSF15, UBE2L6, EMB, DIO2, MAFB, DIAPH2, CSRNP1, TMTC1, ZCCHC2, CDON, LARS2, MORC3, MTARC2, PIP5K1B, PAK3, ASTN1, BNC2, SLC24A4, LCORL, CD109, B3GALNT1, HOXA10, ARID5A, PSEN1, IRF4, KIAA1217, PTDSS1, DOCK5, NR1D1, HECW1, NAT16, IL15, GBX2, TEAD2, KLF4, SLFN12, KLF6, ITPRID2, LAMP3, CASP7, SLC60A1, FUT1, ACP3, ZNF274, B3GNT6, TCF7, SOX17, EBF4, HIF1A, GNA15, GABRB1, PGR, UBC, CCNB1, SLC39A2, CREM, SAMD5, TRPV3, GLI4, PRIMPOL, PURG, ARHGAP17, ZFPM1, ZFHX4, GGT1, SMARCA1, DTX3L, GRID2IP, CFLAR, AGXT, NFATC4, GXYLT2, CASZ1, PPP1R16B, SERHL2, FOXQ1, PROX2, RFX6, SLC29A4, RNF175, MTARC1, IL2RA, VANGL1, RCOR2, ATAD1, ITGB8, CD274, IRF3, IRF9, ABHD17C, NR1H3, PLAAT1, BNC1, ENPP4, HOXD9, TLCD5, SLCO4C1, PNPT1, PLIN2, KLF9, ERBB2, SLC46A3, FOXA2, ZNF84, JUN, IL6R, SLC28A3, ZNF608, ELF4, TOX2, CLCA2, BCL6, MESP2, CROCC2, RIPOR3, CFAP91, EMID1, CREB3L4, FUT4, NRL, TYK2, TBC1D32, DDX52, GPR83, SKP2, LRRC28, SGCB, TC2N, C1R, ZNF391, MGST3, PDE11A, ARID5B
Column: 40104_2025_1318_MOESM2_ESM.xlsx-S5-Table_S5_The_transcription_factor_prediction_of_differentially_expressed_genes

Genes (362): ITPRID2, PRTFDC1, PSEN1, CCNB1, SULF2, NR1H3, IRF6, SLC37A2, SERHL2, RFX6, FAM107A, SMARCA5, IRF9, AGTRAP, HNF1A, C2CD2, ARID5A, DIO2, TGFB2, XIAP, RGS22, PLEKHA1, SLC29A4, SMARCA1, BNC2, SKP2, ERAP1, EMID1, SGCE, SAMD5, ENPP4, LYSMD2, HES4, BNC1, MYRF, VANGL1, GBP2, RIMKLB, CCDC82, TMTC1, IL15, GLI1, NFE2L2, DACT2, PSMF1, RNF19B, PRIMPOL, CD109, ELF4, OVOL2, FOXRED2, F11R, MFAP3L, FAM216B, CEBPD, RAPGEFL1, CROCC2, TOX2, ELF1, MGST3, RTP4, KIAA1217, HERC6, DDX52, MTARC2, NR1D1, TRERF1, MPZL3, SNAI2, ASTN1, STOX2, SOX12, MESP2, CREM, SESN3, DUSP15, KBTBD11, SLC46A3, MMP1, HOXD3, B3GNT6, GBX2, ZFPM1, CD274, TMEM26, ACP3, TNR, LGALS3BP, DTX3L, LRRC28, ESR1, ZNF750, FOXA2, TNFSF10, SFXN1, MET, PKP2, USP54, PDE11A, ZFP36, HEYL, ZNF274, DRP2, SDK1, AMHR2, MORC3, ZNF157, STOML1, PLAGL1, EIF2AK2, PPP1R9A, LIPH, PRDM8, TUB, PIR, RBBP4, GPR83, ZBTB16, TRPM3, ZNF711, PAX8, GRID2IP, ZNF84, CMPK2, ZNF362, ELF3, SLC39A2, FOXE3, SCARA3, TMEM268, SLC60A1, NAALADL2, PURG, CREG2, CBLN3, RFFL, MAFF, FOXS1, PRRG4, GANC, BHLHE41, SANBR, SLC25A38, CPE, RBMX2, MYO5B, PAQR7, LYN, PTDSS1, ARHGEF28, PLAAT1, PLIN2, KLF6, SCIMP, GNA15, PROX2, LNPEP, MED30, WDR49, PTGFR, TYK2, GAA, NFIL3, SPACA6, CREB3L4, SEMA4B, KLF4, EPAS1, FGF9, CSRNP1, RORC, CHMP4C, GAS7, FRAS1, MRS2, FOXO1, ABCG2, STUM, VCAN, IRF4, IL6R, SLC28A3, FMO2, CEP89, BATF2, HECW1, RIGI, IKZF4, ETS2, MAFK, ARID5B, TBC1D32, HIF1A, SLCO4C1, DLG4, MTA3, LDB2, UBE2L6, HOXD9, INSIG1, DEPDC1, SLC24A4, CYSTM1, NRL, OLFM2, S100A13, GTF2E1, IRF3, ZNF608, RNASEL, DBX2, CCDC125, IFI44, ACER1, CCDC149, ZNF569, RARG, LCORL, FAM111B, RNF175, ZFHX4, IGSF9, ERBB2, NFATC4, IL2RA, STAC, DSC3, HOXA1, GGT1, PIK3C2A, PPP1R16B, TC2N, MAL2, SUSD1, GXYLT2, TRIM5, RIPOR3, TLCD5, SDSL, ATAD1, IL1RN, CFLAR, NFE2L3, PATJ, STAT2, SLFN11, ZNFX1, NECTIN3, CLCA2, ITGB8, RASSF9, IFNW1, TEAD2, ZNF423, MX1, MCL1, IKBIP, GRHL2, TMBIM1, PIP5K1B, NAT16, DOCK5, FOSL2, EMB, EPSTI1, ARHGAP17, KLF9, IL27, JUN, IRF1, ZNF391, MLKL, TIMD4, VIPR2, FUT1, TRABD2B, ABHD17C, OSBPL6, B3GALNT1, IFI44L, HNF1B, GALNT12, ATP13A4, PGR, C1R, TRPV3, TNFRSF13C, KLF5, MAFB, PNPT1, MTARC1, ACMSD, PGAM2, PAK3, FUT4, PCSK5, ZNF467, GABRB1, TCF7, SALL2, CASZ1, CD300E, SOX17, RCOR2, PRRX2, SGCB, NPC1, PML, TCF4, AGXT, STAT1, FAM174B, CASP7, LARS2, SETMAR, HAND1, FOXQ1, PLEKHG7, PKNOX2, AR, FGD4, TTC22, BCL6, ZNF318, ERBB3, LURAP1, TTC39B, DIAPH2, HOXA10, FAS, GLI4, UBC, TCF15, CDON, SELE, MERTK, ANKRD13B, TTLL1, SNAP91, LAMP3, CSF2RB, TULP1, TIGD1, CFAP91, SP5, SLC9B2, CLIC5, TPK1, SLC25A30, SAXO2, TSHZ3, RCN3, EBF4, ZCCHC2, PSD4, EVA1C, IRF7, SLFN12, RPH3AL, ITGB6, TNFSF15, TRIM25
Column: 40104_2025_1318_MOESM2_ESM.xlsx-S5-Unnamed_16

Genes (192): SP5, TRPM3, P2RX1, AGXT, NLRX1, EVA1C, ADRA2A, IL22RA1, TMEM158, SCIMP, SDK1, DMD, SGCZ, NDRG2, ATP6V0A2, SLC9B2, TMEM45B, AQP7, FAM234B, PODN, PARN, ASGR2, ATP2B2, PTX3, WDR49, ROS1, MSMO1, CRY1, MTARC1, NGFR, ACMSD, TSGA10IP, HOXB5, ETV2, FAABTP, SPINK7, CDHR5, SLC35F4, PARP10, MGST3, TTLL1, FLNB, RUFY4, FBXL22, MOK, DUSP4, CXCR1, TMEM106C, RDH11, SLC68A1, THBS4, MTUS1, NEFM, CD40, HECW1, SLC16A11, SLCO2A1, FOXQ1, GPR87, TOGARAM2, GAREM1, GRK7, DCSTAMP, VIPR2, ABHD1, CRHBP, RAB20, AQP8, SLC60A1, HMGCR, STRADB, KCNQ4, SHISA5, IL27, SOX17, GINS3, RIMS2, AMDHD1, BTBD16, NRL, APOBEC1, CIITA, INTS9, RHOBTB2, TCIRG1, FRY, TMEM100, DHCR24, TAFA3, KDF1, POF1B, INSYN2A, COBL, SLC9A2, SCARA5, NET1, TMEM92, BMX, PAPSS2, MBTD1, GCNT1, DHRS3, PEBP4, CCL21, NEDD4L, SLC25A48, PLLP, CLIC5, SC5D, WDR17, ARMCX4, GGT1, PIK3R3, PYROXD2, PLEKHG6, TIMP2, RGMA, FGF5, BICDL1, HAO1, GINS2, SELENBP1, QPRT, BDH1, GRHL2, ANOS1, MYH7B, DBX2, EID2, GDA, MAP2, KIF13B, MESP2, LOXL4, AGTRAP, SV2B, SERHL2, PAQR9, TTR, EBP, INSIG1, GBX2, CDS1, ATP9A, CCDC125, LRRC28, CHGA, SSTR1, CEP295NL, MYO1E, OC90, FDPS, DHCR7, TBC1D9, LGI2, FAM221A, SLC30A2, PLAAT1, NHERF4, SLC5A6, SNTG1, CLN3, CAMKMT, HKDC1, PRM3, PCK2, SPATA9, BSN, FAM174B, KIF1A, ZNRF2, CLCA2, ALPK2, DIRAS3, HFE, SULF2, FAM178B, BMP6, LSP1, SLC5A1, EPCAM, PCK1, METTL18, SKA3, ROGDI, IFNE, NR1D1, S100B, RFX6, LGALS3BP, CXCR2, ITPRID2
Column: 40104_2025_1318_MOESM2_ESM.xlsx-S6-Table_S6_K-means_clustering_analysis_of_differentially_expressed_genes_DEGs

Genes (223): CMTM7, TTC39B, PDK4, CPT1A, MTARC2, SOWAHB, CTSZ, SLC12A3, NMNAT3, SPINT1, FADS6, PGAM2, PTTG1IP, TFEC, RHBDL2, BEGAIN, CD53, FOS, RIMKLA, SUSD1, TAGAP, ENTREP1, TEAD4, HSPA6, SLC5A9, RPP25, LMTK2, ACADS, ZBTB10, TMEM268, SLC2A12, HAVCR2, GPLD1, SBDS, VAV1, LGALS4, GLI4, SLC35C1, CXCL11, SLC27A2, MYO1D, TCHH, ABHD2, IDO1, MST1R, AQP9, SBSN, ACVR1B, CST6, PPL, PAQR5, HMOX2, SLC46A3, STARD5, PFKFB4, PRELID1, NECTIN1, CDSN, LAG3, TNIP3, B3GNT6, SLC27A6, ATP12A, BST1, PLN, TRPV6, GUSB, SLC36A2, CCNB3, SPTBN2, INPP5J, CD207, CD22, RNF152, TPRG1, OSGIN1, SLC23A1, STAP1, ATP8B4, MSLN, LAMP3, SLC7A2, DKK1, SLC13A4, STC2, ANGPTL8, CLDN3, BST2, MEI4, RSPO1, HOXA1, AHSG, BCL2A1, PPIF, KIF5C, PSTPIP1, RNF186, CCDC82, KCNIP3, KCNE4, EPHA1, EFNA1, ATP6V0D2, GTF2E1, TXNIP, FAM111B, ITGB6, PLAC8, APOBR, STYXL1, S100A13, CFB, PPFIBP2, TM6SF2, IL15, GCM1, BAIAP2, GALNT15, CMKLR1, CD9, RGS2, ENPP1, TMC4, ZNF750, S100G, CIB1, DDIT4, SLC26A1, SLC4A10, CCKBR, CNKSR1, USP43, STK17A, SPP1, EFHD1, GAA, ALS2CL, C2, PABPC1L, MAFB, LIPH, TMEM184A, ARMC12, ALDH4A1, CRYAB, CGN, PLEKHG3, RASSF1, MNMIP1, PTGS1, MEP1A, NPTX2, INHBB, AIF1, ENO2, TM4SF1, DUSP1, GATM, CTSV, USP25, SFXN1, JUN, BICDL2, CCL5, DEGS1, CTBS, RAB3B, SELE, CLUH, CXCL9, PLB1, FUNDC1, HAND1, C5AR2, GALNT6, TRPM6, GADD45B, SGPP2, PIP5K1B, SLAMF7, ACER1, CDC42EP2, MRS2, NGEF, CTH, CCR7, EFNA3, TMEM40, GCHFR, TRIOBP, EHHADH, EREG, USP54, TLR5, FASN, PER2, MYO5B, LBP, TFRC, FABP3, MROH5, ABCA3, PLEKHG7, LIN7A, RAB25, LEAP2, GLRX5, CCL19, KRT80, SNCA, SCNN1B, KRT14, RGS1, SEMA3G, ZNF696, PTPRR, CCL26, HOGA1, TENT5B, UBASH3B, NUGGC, LYN, MOB3B
Column: 40104_2025_1318_MOESM2_ESM.xlsx-S6-Unnamed_2

Genes (330): STAT2, TIPARP, IL1RN, TRIM26, DNASE1L3, MPZL1, TRIM25, PKP2, HOOK1, MET, MOCS1, TDRD9, RASD1, FIBIN, KIAA1217, CLDN4, MAGIX, MASP1, RALGPS2, NDRG4, STXBP3, ZFP36, CD7, PARD6B, GPR150, MTUS2, RASD2, MRPL32, RFC2, LNPEP, PIM3, RSBN1, COQ7, SLFN11, TYK2, MVP, CLDN2, ANK3, CASZ1, PPP1R9A, NHSL1, TUFT1, SFMBT2, MAFF, AK5, IL6R, XPR1, SLC28A2, CEBPD, DYRK3, SLC52A3, TMTC1, CREM, MX1, KLF9, UBE2L6, SERTAD4, NDUFAF5, ZFYVE27, ACP5, PUS1, RNF34, ASGR1, DYSF, XRN2, TRIM56, ECI2, ATP10A, EMB, ARHGEF16, EHD4, SLC5A11, TIFA, TNFAIP2, SLC26A7, ENPP4, TINAGL1, SYNJ2, MS4A8, TGFA, PLA2G4A, CUX2, SLC7A1, CDH16, RALBP1, RUNDC1, BCL6, CROT, CRYL1, THEM6, WARS1, UBA7, GZMA, PRIMPOL, KIF12, GDPD2, AQP11, IP6K2, QSOX1, FGF9, AMACR, PRICKLE3, SH3GL2, CDCP1, EZR, NEU1, PDP2, SLC37A2, TRAPPC10, BDNF, KERA, BCAS3, CTSO, RBMX2, TAF3, NECTIN2, PLEKHA4, CFAP221, KIAA1549L, INHBA, BCL2L15, NFIL3, RIGI, PITPNM1, PNPT1, UNC13B, NIBAN2, GLRX, TMEM116, HERC5, PML, CEP89, ANKRD66, IVNS1ABP, BMPR1B, PUM3, GCA, ARHGEF28, STOML1, SLC2A1, SHROOM3, SLC44A4, TRAF1, MFHAS1, BCAT1, IL1R2, RIMKLB, LRRC30, ARID5A, MARVELD3, HCRTR1, ABCC3, MVD, FRAT2, TMEM200C, GPRIN1, FLRT3, FAM76A, TAP2, PRRG1, DACT2, OGFR, MC4R, GIPC2, SOAT1, PARP9, DHX58, PRDM8, FADS2, MTF1, DRAP1, ARHGAP17, PSMF1, FRMD4A, TTF2, ALOX12, KIAA0408, PLEKHA1, CLEC4F, GPATCH11, KRTCAP3, PTPN22, SLC12A1, TTC29, MPZL3, GANC, PIR, CMTR1, CERS6, TCF15, KLF4, TLCD1, LAIR1, RFFL, CRIM1, GCLC, PMAIP1, SEMA6A, HEXB, CLEC4G, GRM4, IRF9, TDRD7, DOCK5, WSCD2, BNIP3, C5, ADORA2B, CCDC149, FOXA2, SACK1A, ITGA3, RNF114, HERC6, ADAR, BTC, RGMB, SMURF1, SLC35D3, PAFAH2, NPC1, PVR, LY6H, HES4, PALM3, AGRN, SERINC2, CYSTM1, PPM1L, SERPINA11, ILDR2, RBM20, STOX2, PRRG3, WFDC1, BFAR, EPB41, MEGF9, IDH2, FAM110A, EIF2AK2, CAPG, PTPRJ, MAL2, ERLN, RPH3AL, ACSM1, ITGB8, HNF1B, MX2, CASP3, TREX1, CEBPB, MEP1B, TTLL6, SIX1, FZD5, DCDC2, FCN1, RORC, BMPER, LRATD2, MERTK, CCDC158, PPM1D, PNPLA1, DAXX, HOOK2, TACSTD2, TOR3A, PLCH1, IER5, ELF3, ABHD17C, APRT, CRB3, TMEM140, STYK1, KCNK5, TRIM21, PAX8, CSRNP1, ABCB10, HIF1A, CACNG4, TMCC3, ARHGEF38, THEM4, SOCS1, EPHX1, HNF1A, CCDC6, SBNO2, HSH2D, PSD4, CACNG1, LSR, MFSD6, NAALADL2, ABLIM3, OSM, FOLR1, SLC16A4, PPP1R3G, SUSD4, PSEN1, ELF4, GPT2, RUBCN, SLC45A3, CNP, ERAP1, IRF7, PARP12, EIF4EBP1, PIK3C2G, AGR2, NPNT, ZC3HAV1, FOXO1, UTP18, SCN9A, S100A11, TRANK1, MB21D2, ZCCHC2, FOXP2, SPRY2, CDC50B, MAD2L2
Column: 40104_2025_1318_MOESM2_ESM.xlsx-S6-Unnamed_4

Paper: PMC12784515 (part 2 of 7)
